Paper: PMC4253428 (part 2 of 2)
Gene lists read by software from the paper's tables and supplementary files (Rummagene). Names were converted to human gene symbols, whatever the organism studied; row order is not kept.

Column: oncotarget-05-9199-s001.xlsx-Table_S5-Unnamed_6
Caption: updated list of genes coding for cell surface proteins was generated for this study (**Supplementary information Table S1**)
Genes (1251): ABCA1, ABCA12, ABCA13, ABCA3, ABCA4, ABCA6, ABCA7, ABCA8, ABCB4, ABCC1, ABCC3, ABCC5, ABCC8, ABCC9, ABCG1, ABCG4, ABCG5, ABCG8, ABHD1, ABHD12, ACE2, ACKR5, ACMSD, ACVR1, ACVR1B, ACVR2A, ACVR2B, ADAM12, ADAM17, ADAM18, ADAM2, ADAM23, ADAM29, ADAM32, ADCY1, ADCY10, ADCY2, ADCY3, ADCY4, ADCY6, ADCY7, ADCY9, ADGRA2, ADGRA3, ADGRB2, ADGRB3, ADGRD2, ADGRE1, ADGRF4, ADGRF5, ADGRG1, ADGRG2, ADGRG4, ADGRG5, ADGRG7, ADGRL1, ADGRL3, ADGRV1, ADORA2A, ADRA1A, ADRA1B, ADRA2A, ADRA2C, ADRB2, ADTRP, AGTR2, ALCAM, AMIGO1, ANO1, ANO5, ANO6, ANO7, ANO8, ANO9, APCDD1, APLNR, APP, AQP2, AQP6, AQP7, ARMH4, ARSL, ASGR2, ASTN1, ASTN2, ATAD5, ATG9A, ATP10A, ATP10D, ATP11A, ATP12A, ATP13A1, ATP1A1, ATP1A2, ATP1A3, ATP1A4, ATP1B2, ATP2A2, ATP2A3, ATP2B1, ATP2B2, ATP2C2, ATP4A, ATP6AP1, ATP6V0A2, ATP6V0A4, ATP6V0B, ATP6V0C, ATP7B, ATP8A1, ATP8A2, ATP8B1, ATP8B2, ATP8B3, ATP8B4, ATP9A, ATRN, AVPR1B, AXL, BACE1, BACE2, BAK1, BAX, BDKRB2, BEST1, BEST2, BEST3, BEST4, BMPR2, BOC, BSND, BTN2A1, BTN2A2, BTN3A1, BTNL9, C1orf162, C6orf89, CA12, CA14, CACHD1, CACNA1B, CACNA1C, CACNA1D, CACNA1E, CACNA1F, CACNA1G, CACNA1H, CACNA1I, CACNA1S, CACNG4, CALHM2, CALN1, CASR, CATSPER4, CATSPERG, CCDC51, CCKAR, CCKBR, CCR3, CD101, CD163, CD163L1, CD1C, CD247, CD276, CD28, CD33, CD34, CD4, CD40, CD46, CD48, CD63, CD81, CD9, CD96, CDCP1, CDH1, CDH10, CDH11, CDH12, CDH15, CDH18, CDH2, CDH20, CDH22, CDH23, CDH24, CDH26, CDH3, CDH4, CDH5, CDH8, CDH9, CDHR1, CDHR3, CDON, CEACAM1, CEACAM16, CELSR1, CELSR2, CELSR3, CEMIP2, CFAP65, CH25H, CHPT1, CHRM5, CHRNA1, CHRNA2, CHRNA6, CHRNB1, CHRNB2, CHRNB3, CHRNB4, CHRNE, CHST15, CKAP4, CLCA4, CLCC1, CLCN1, CLCN2, CLCN4, CLCN6, CLCN7, CLCNKA, CLDN17, CLDN2, CLDN3, CLDN5, CLDN8, CLEC1A, CLEC4A, CLMN, CLN6, CLSTN2, CLSTN3, CMTM1, CNGA3, CNGA4, CNGB3, CNNM2, CNNM4, CNR1, CNTNAP2, CNTNAP4, CNTNAP5, COLEC12, CR1, CR2, CRB1, CRB2, CRHR2, CRIM1, CSF1, CSF2RB, CSMD1, CSMD2, CSMD3, CSPG4, CUZD1, CX3CL1, CX3CR1, CXCR3, CYSLTR1, DAG1, DCAKD, DCBLD1, DCC, DCHS1, DCHS2, DCST2, DCSTAMP, DCT, DDR2, DISP2, DLK2, DLL1, DLL4, DMAC1, DNAJC30, DOLK, DPP10, DPY19L3, DSC1, DSCAM, DSCAML1, DUOX1, DUOX2, DYSF, ECE1, ECE2, EDAR, EFNB3, EGFR, ELAPOR1, ELAPOR2, ELFN2, ELOVL6, EMCN, EML2, ENTPD2, ENTREP3, EPHA1, EPHA2, EPHA3, EPHA5, EPHA7, EPHA8, EPHB1, EPHB4, EPHB6, EPOR, ERBB2, ERBB3, ERBB4, ERMAP, ERMP1, ESYT1, EVA1A, EVC2, EVI2A, F2RL1, F2RL2, F2RL3, F3, FA2H, FADS1, FADS2, FADS6, FAM209A, FAM209B, FAM234B, FANCM, FAT1, FAT2, FAT4, FCAR, FCGR3A, FCRL2, FCRL3, FER1L5, FER1L6, FFAR2, FGFR3, FGFRL1, FLRT1, FLRT3, FLT4, FNDC3B, FPR1, FPR3, FRAS1, FREM2, FSHR, FZD10, FZD3, FZD5, FZD7, FZD8, FZD9, G6PC3, GABBR2, GABRA5, GABRB1, GABRB2, GABRB3, GABRE, GABRG1, GABRG3, GABRP, GABRQ, GABRR1, GDPD5, GGT7, GHITM, GHRHR, GHSR, GIMAP2, GJA3, GJA4, GJA8, GJB2, GJB3, GJC2, GJD2, GLIPR1, GLRB, GOLGA5, GP1BA, GPER1, GPR137B, GPR139, GPR143, GPR148, GPR153, GPR156, GPR158, GPR161, GPR17, GPR176, GPR179, GPR18, GPR21, GPR39, GPR55, GPR6, GPR63, GPR68, GPR84, GPRC5C, GRAMD1A, GRAMD2A, GRAMD4, GRIA1, GRIA2, GRIA3, GRIA4, GRID1, GRID2, GRIK1, GRIK3, GRIK4, GRIN2C, GRIN3B, GRINA, GRM1, GRM3, GRM4, GRM6, GRM7, GRM8, GSG1, GSG1L, GUCY2F, HAS1, HAS2, HCAR3, HCN3, HCRTR1, HCRTR2, HEPACAM, HEPACAM2, HHAT, HLA-DOB, HLA-DQA2, HLA-DQB1, HLA-DRB5, HTR1B, HTR1D, HTR1E, HTR1F, HTR2A, HTR3B, HTR3E, ICOSLG, IFITM5, IFNGR2, IFNLR1, IGDCC4, IGF1R, IGF2R, IGFLR1, IGSF1, IGSF3, IGSF8, IGSF9, IL10RA, IL11RA, IL12RB2, IL18R1, IL1R2, IL1RAP, IL1RAPL2, IL21R, IL2RG, IL33R, IL6R, ILDR1, IMPG2, INSIG2, INSR, INSRR, ISLR2, ITGA10, ITGA11, ITGA2, ITGA7, ITGAD, ITGAL, ITGAV, ITGAX, ITGB7, ITGB8, ITPR1, ITPR2, ITPRIPL1, ITPRIPL2, JAG1, JAG2, JAKMIP3, JAM3, KCNA10, KCNA2, KCNA3, KCNA4, KCNA5, KCNB2, KCNC1, KCNC2, KCNC4, KCND2, KCND3, KCNE1, KCNG4, KCNH1, KCNH2, KCNH3, KCNH4, KCNH6, KCNH7, KCNJ10, KCNJ5, KCNJ6, KCNK4, KCNK9, KCNMB1, KCNMB2, KCNN1, KCNN2, KCNN3, KCNQ1, KCNQ2, KCNQ3, KCNS2, KCNT1, KCNV1, KCNV2, KIAA0319, KIAA0319L, KIR2DS4, KIRREL1, KIT, KL, KLB, L1CAM, LAG3, LAMP1, LCT, LDLR, LDLRAD3, LGR5, LHFPL3, LHFPL5, LILRB3, LILRB4, LILRB5, LIM2, LINGO1, LINGO4, LMTK2, LNPEP, LPAR1, LPAR4, LPCAT4, LPGAT1, LRBA, LRCH4, LRFN3, LRFN5, LRIG1, LRIG3, LRIT3, LRP1, LRP10, LRP1B, LRP4, LRP5, LRP6, LRP8, LRRC3, LRRC32, LRRC3B, LRRC4, LRRC4C, LRRC8D, LRRC8E, LRRTM1, LRRTM3, LTB4R, LTC4S, LY9, M6PR, MAS1, MCAM, MCTP1, MCUR1, MEGF10, MEGF11, MEGF8, MEP1A, MEP1B, MERTK, MGAM, MGAT5B, MINAR1, MIP, MMD2, MME, MMP14, MMP24, MRC2, MRGPRD, MRGPRX3, MS4A10, MSR1, MST1R, MTNR1A, MUC16, MUC4, MUCL3, MUSK, MXRA8, MYOF, MYORG, NAALADL2, NALCN, NCAM2, NCEH1, NCSTN, NECTIN1, NEO1, NFASC, NIPAL1, NIPAL3, NKAIN4, NLGN1, NLGN2, NMUR1, NOTCH2, NOX5, NPBWR1, NPFFR1, NPHS1, NPHS2, NPR3, NRCAM, NRG2, NRP2, NRXN1, NRXN2, NRXN3, NTRK1, NTRK3, OPN1SW, OPN3, OPN4, OPRD1, OPRK1, OPRL1, OPRM1, OR10A7, OR10G7, OR10G9, OR10H2, OR10J1, OR10K2, OR10Q1, OR10T2, OR10V1, OR10W1, OR10Z1, OR11H4, OR11H6, OR11L1, OR12D2, OR13C2, OR13C3, OR13C4, OR13C5, OR13F1, OR13G1, OR13J1, OR14C36, OR1A2, OR1D2, OR1J1, OR1J2, OR1K1, OR1M1, OR1N2, OR2A14, OR2A2, OR2A7, OR2AE1, OR2AG1, OR2AT4, OR2B2, OR2C3, OR2D3, OR2G6, OR2L3, OR2M4, OR2S2, OR2T1, OR2T10, OR2T12, OR2V2, OR2Z1, OR3A1, OR3A2, OR4A15, OR4A47, OR4C6, OR4D10, OR4D11, OR4E2, OR4F6, OR4K15, OR4M2, OR4N2, OR51A7, OR51B2, OR51E1, OR51F2, OR51G2, OR51I2, OR51M1, OR51S1, OR51T1, OR52B2, OR52B6, OR52D1, OR52E4, OR52H1, OR52J3, OR52K1, OR52K2, OR52N1, OR52N4, OR52N5, OR56A3, OR5AC2, OR5AR1, OR5AU1, OR5B17, OR5B2, OR5C1, OR5H1, OR5H15, OR5H2, OR5K4, OR5L1, OR5L2, OR5M11, OR5M3, OR5P2, OR5V1, OR6A2, OR6B1, OR6C2, OR6C4, OR6C70, OR6K2, OR6K6, OR6N1, OR6N2, OR6Q1, OR6Y1, OR7C1, OR7G1, OR8A1, OR8B12, OR8D4, OR8H1, OR8H2, OR8I2, OR8J3, OR8K3, OR8K5, OR8U3, OR9A2, OR9G9, OR9K2, ORMDL3, OTOF, OTOP1, P2RX2, P2RX3, P2RX5, P2RX6, P2RY1, P2RY4, PACC1, PAQR4, PAQR9, PCDH1, PCDH10, PCDH15, PCDH19, PCDH7, PCDH8, PCDHA1, PCDHA10, PCDHA12, PCDHA13, PCDHA2, PCDHA3, PCDHA4, PCDHA6, PCDHA7, PCDHA9, PCDHAC1, PCDHAC2, PCDHB1, PCDHB10, PCDHB11, PCDHB12, PCDHB13, PCDHB15, PCDHB16, PCDHB2, PCDHB3, PCDHB6, PCDHB7, PCDHB8, PCDHGA1, PCDHGA10, PCDHGA11, PCDHGA12, PCDHGA2, PCDHGA3, PCDHGA4, PCDHGA5, PCDHGA6, PCDHGA7, PCDHGA8, PCDHGA9, PCDHGB1, PCDHGB2, PCDHGB4, PCDHGB5, PCDHGB6, PCDHGC3, PCDHGC5, PCNX1, PDE3A, PDE3B, PDGFRA, PDGFRB, PGAP1, PGAP2, PGAP3, PHTF2, PIEZO1, PIEZO2, PIGM, PIGR, PIGV, PIGZ, PKD1, PKD1L1, PKD1L2, PKD2L2, PKDREJ, PLB1, PLPP3, PLPP4, PLPPR4, PLXDC1, PLXDC2, PLXNA1, PLXNA2, PLXNC1, PMEL, PNKD, PROCR, PROKR1, PROKR2, PROM2, PRRG1, PRTG, PSEN1, PSEN2, PTCH1, PTCH2, PTGDR2, PTGFRN, PTGIR, PTH1R, PTPN5, PTPRA, PTPRE, PTPRF, PTPRG, PTPRJ, PTPRK, PTPRN, PTPRR, PTPRS, PTPRU, PTPRZ1, QSOX1, RAET1E, RAMP3, RELT, RFT1, RGSL1, RHBDD1, RHBDL3, RHBG, RHCG, RHO, RIC3, RMP64, RNF112, RNF150, RNF175, RNF19A, RNF19B, RNF43, RNFT2, ROBO2, ROBO3, RRH, RTP2, RXFP4, RYR1, RYR2, RYR3, S1PR1, SARAF, SCARA3, SCARB1, SCN10A, SCN11A, SCN1A, SCN2A, SCN3A, SCN3B, SCN4A, SCN5A, SCN7A, SCN8A, SCN9A, SCNN1B, SCNN1G, SCTR, SDK1, SDK2, SELPLG, SEMA4A, SEMA4B, SEMA4C, SEMA4D, SEMA4F, SEMA5A, SEMA5B, SEMA6A, SEMA6B, SEMA6D, SERINC1, SEZ6, SEZ6L, SFTPC, SGCD, SHISA2, SIDT2, SIGLEC1, SIGLEC10, SIGLEC12, SIGLEC6, SIGLEC8, SLAMF1, SLAMF9, SLC10A6, SLC11A1, SLC11A2, SLC12A1, SLC12A3, SLC12A4, SLC12A5, SLC12A7, SLC12A9, SLC13A2, SLC13A3, SLC13A4, SLC13A5, SLC14A2, SLC15A1, SLC16A1, SLC16A12, SLC16A13, SLC16A14, SLC16A2, SLC16A5, SLC16A7, SLC18A1, SLC18A2, SLC1A3, SLC1A7, SLC20A1, SLC22A1, SLC22A10, SLC22A14, SLC22A2, SLC22A6, SLC22A7, SLC22A9, SLC23A2, SLC23A3, SLC24A3, SLC25A53, SLC26A11, SLC26A2, SLC26A3, SLC26A6, SLC26A7, SLC26A9, SLC27A3, SLC27A4, SLC28A1, SLC29A2, SLC2A1, SLC2A10, SLC2A11, SLC2A6, SLC2A8, SLC31A2, SLC34A2, SLC35A1, SLC35B4, SLC35G2, SLC36A1, SLC38A10, SLC38A5, SLC39A1, SLC39A11, SLC39A13, SLC39A14, SLC39A5, SLC3A1, SLC3A2, SLC43A1, SLC43A3, SLC44A1, SLC44A2, SLC45A2, SLC49A3, SLC4A1, SLC4A10, SLC4A11, SLC4A3, SLC4A5, SLC4A7, SLC4A8, SLC4A9, SLC52A1, SLC52A2, SLC5A1, SLC5A4, SLC5A6, SLC5A9, SLC60A2, SLC66A1, SLC68A1, SLC6A1, SLC6A11, SLC6A12, SLC6A13, SLC6A16, SLC6A19, SLC6A2, SLC6A20, SLC6A3, SLC6A6, SLC6A7, SLC6A9, SLC71A1, SLC7A13, SLC7A14, SLC7A3, SLC7A7, SLC7A8, SLC8A1, SLC8A2, SLC8A3, SLC9A1, SLC9A2, SLC9A4, SLCO1B1, SLCO2A1, SLCO5A1, SLITRK1, SLITRK2, SLITRK4, SLMAP, SMO, SMPD3, SMPD4, SNX13, SNX19, SORCS1, SORCS2, SORCS3, SORL1, SPEM1, SPINT2, SPN, SPNS3, SSTR5, ST3GAL5, STAB1, STAB2, STARD3NL, STEAP4, STRA6, STT3B, STX3, STX4, STX7, SUCNR1, SUSD6, SV2B, SV2C, SVOP, SYPL2, SYT3, SYT5, SYT9, TAAR1, TAAR9, TACR1, TACR2, TAOK2, TAS2R14, TAS2R39, TBC1D4, TENM1, TFR2, TGFA, TGFBR1, TGFBR2, TGFBR3, TIE1, TIMD4, TLCD5, TLR1, TM2D2, TM4SF4, TM6SF1, TM9SF4, TMC2, TMC4, TMC5, TMC8, TMCC1, TMCC2, TMCC3, TMED3, TMEM100, TMEM126B, TMEM130, TMEM132A, TMEM132B, TMEM132E, TMEM164, TMEM17, TMEM174, TMEM198, TMEM201, TMEM209, TMEM245, TMEM25, TMEM255B, TMEM26, TMEM39B, TMEM41A, TMEM45A, TMEM53, TMEM60, TMEM63A, TMEM63B, TMEM79, TMEM86A, TMEM94, TMIE, TMIGD1, TMPRSS5, TMPRSS6, TMTC1, TMTC2, TMUB2, TNFRSF25, TNFSF12, TNFSF13B, TRAF3IP3, TREML2, TRPA1, TRPC3, TRPC5, TRPM1, TRPM2, TRPM4, TRPM5, TRPM6, TRPM7, TRPV2, TRPV4, TRPV6, TSHR, TSPAN1, TSPAN2, TSPAN31, TSPAN33, TSPAN5, TSPAN9, TTYH3, UGT3A2, UMODL1, UNC5C, UNC93A, USE1, USH2A, USP19, USP48, UST, UTS2R, VANGL1, VANGL2, VCAM1, VIPR1, VN1R2, VSTM1, WBP1, WDR81, WFS1, XCR1, XKR4, XKR6, XKR7, XKR8, XKR9, YIPF2, ZACN, ZAN, ZDHHC19, ZDHHC4, ZDHHC7, ZDHHC8, ZFTRAF1, ZP2

Column: oncotarget-05-9199-s001.xlsx-TableS6-Unnamed_2
Caption: updated list of genes coding for cell surface proteins was generated for this study (**Supplementary information Table S1**)
Genes (182): ABCA3, ABCA7, ABCC1, ABCC3, ABCC4, ACVR1B, ADCY7, ADCY9, ADGRB2, ADRA1B, ANO8, ASTN2, ATG9A, ATP10D, ATP13A1, ATP13A2, ATP1A1, ATP9A, ATRN, AXL, BACE1, BMPR2, BTN2A1, CA12, CACNA1D, CACNG4, CALHM2, CATSPERG, CD163L1, CDCP1, CDH24, CDH3, CDHR3, CDON, CELSR1, CELSR2, CELSR3, CEMIP2, CLCN2, CLMN, CNNM2, CNNM4, CSF1, DAG1, DISP1, DLL1, ECE2, EGFR, ELAPOR1, EPHA1, EPHA2, ERBB3, ESYT1, FAT1, FGFR1, FGFRL1, FRAS1, FREM2, ICAM1, IGF2R, IGFLR1, IGSF3, IL17RC, ITGA9, ITPR2, JAG1, KCNH8, KIRREL1, LMTK2, LRBA, LRCH4, LRIG1, LRP1, LRP5, LRP6, LRRC32, LRRC52, LRRC8E, M6PR, MAVS, MEGF8, MFAP3L, MRC2, MST1R, MYOF, NCAM1, NCSTN, NEO1, NOTCH2, NRP2, OR2AE1, OR51I2, PCDH7, PCDHA11, PCDHA12, PCDHA13, PCDHA7, PCDHAC2, PCDHGA11, PCDHGA12, PCDHGA2, PCDHGA6, PCDHGA7, PCDHGA8, PCDHGB2, PCDHGB3, PCDHGC4, PCDHGC5, PCNX1, PDE3B, PGAP2, PIEZO1, PIGZ, PKD1, PKD1L1, PLXNA1, PLXNA2, PLXNC1, PLXND1, PMEL, PNKD, PTCH2, PTGFRN, PTK7, PTPRF, PTPRH, PTPRK, PTPRU, RHBG, RNF43, ROBO3, SCARA3, SEMA4B, SEMA4C, SEMA4D, SEMA4G, SIGLEC6, SLC16A14, SLC1A3, SLC23A2, SLC23A3, SLC26A6, SLC27A3, SLC27A4, SLC28A3, SLC36A1, SLC39A14, SLC3A2, SLC41A3, SLC43A1, SLC43A3, SLC44A2, SLC4A11, SLC4A3, SLC6A3, SLC6A6, SLC9A1, SLC9A2, SLC9A5, STIM1, TGFBR3, TLCD5, TM9SF4, TMC4, TMC5, TMEM132A, TMEM143, TMEM164, TMEM53, TMEM63B, TMEM63C, TMEM94, TRPM2, TRPV6, USP19, UST, VANGL1, VANGL2, WDR81, WFS1, ZDHHC8, ZFTRAF1

Column: oncotarget-05-9199-s001.xlsx-TableS7-Table_S7_-_List_of_48_new_expressed_Surfaceome_genes_mutated_in_colorectal_tumors
Caption: updated list of genes coding for cell surface proteins was generated for this study (**Supplementary information Table S1**)
Genes (43): ACBD4, AMIGO3, ANO9, ATP1B3, BSG, CD276, CD81, CLDN3, EPOR, FGFRL1, GJA3, GPR157, GRIN3B, ICOSLG, IGFLR1, ITM2C, MAL2, MICA, MUC1, PAQR6, PARM1, PIEZO1, PKD1, PMEL, PNPLA2, RHBDL1, SEMA4C, SIGIRR, SLC26A6, SLC36A1, SLC52A2, SMPD2, SUSD6, TGFA, TLCD5, TMCO4, TMEM39B, TMEM69, TNFRSF12A, TNFRSF25, VMP1, WDR81, YIPF2

Column: oncotarget-05-9199-s001.xlsx-Table_S8-Unnamed_6
Caption: updated list of genes coding for cell surface proteins was generated for this study (**Supplementary information Table S1**)
Genes (408): ABCA1, ABCB11, ABCB4, ABCC1, ABCC3, ABCC4, ABCC5, ABCC8, ABCC9, ABCG1, ACBD4, ACE, ACVR1, ACVR1B, ACVRL1, ADAM17, ADCY1, ADCY2, ADORA1, ADORA2A, ADRA1A, ADRA1B, ADRA2A, ADRA2B, ADRA2C, ADRB2, AGTR2, APP, AQP1, AQP2, AQP5, ASGR2, ATP1A1, ATP2A2, ATP2A3, ATP4A, ATP4B, ATP7A, ATP8A1, AVPR1A, AVPR1B, AVPR2, BACE1, BCHE, BDKRB1, BDKRB2, CA12, CA14, CACNA1B, CACNA1C, CACNA1D, CACNA1E, CACNA1F, CACNA1G, CACNA1H, CACNA1I, CACNA1S, CASR, CCKAR, CCR2, CCR4, CCR5, CD2, CD22, CD247, CD28, CD33, CD3G, CD46, CDH1, CDH2, CDH5, CEACAM1, CFTR, CHRM1, CHRM2, CHRM4, CHRM5, CHRNA1, CHRNA2, CHRNA4, CHRNA6, CHRNB1, CHRNB2, CHRNB3, CHRNB4, CHRNE, CHRNG, CLCN6, CLCNKA, CNR1, COQ2, CRHR2, CSF1, CSF2RB, CSF3R, CXCR1, CXCR2, CXCR3, DLL4, DRD2, DRD5, DSCAM, ECE1, EDNRB, EFNB2, EGF, EGFR, ELN, ENG, EPHA2, EPHA7, EPHB4, EPOR, ERBB2, ERBB3, ERBB4, F2R, F3, FADS2, FCGR2A, FCGR3A, FFAR1, FGFR1, FGFR2, FGFR3, FLT3, FLT4, FOLR1, FPR1, FSHR, GABBR2, GABRA2, GABRA4, GABRA5, GABRA6, GABRB1, GABRB2, GABRB3, GABRE, GABRG3, GABRP, GABRQ, GABRR1, GHRHR, GHSR, GLP2R, GLRA1, GP1BA, GPBAR1, GPR119, GPR18, GRIA1, GRIA2, GRIA3, GRIA4, GRID1, GRID2, GRIK1, GRIK2, GRIK3, GRIK4, GRIK5, GRIN1, GRIN2A, GRIN2B, GRIN2C, GRIN2D, GRIN3A, GRIN3B, GRM1, GRM2, GRM3, GRM4, GRM7, GRM8, GUCY2C, HCAR3, HCRTR1, HLA-B, HLA-DQA1, HLA-DQA2, HLA-DQB1, HRH2, HTR1A, HTR1B, HTR1D, HTR1E, HTR2B, HTR4, ICAM1, IFNAR2, IGF1R, IGF2R, IL11RA, IL1R1, IL1R2, IL2RA, IL2RG, IL6R, IL7R, INSR, ITGA2B, ITGA4, ITGAL, ITGAV, ITGB2, ITGB3, ITGB5, ITGB7, ITPR1, KCNA1, KCNA4, KCNC4, KCND2, KCND3, KCNE1, KCNH2, KCNH6, KCNH7, KCNJ1, KCNJ10, KCNJ11, KCNJ3, KCNJ5, KCNJ6, KCNJ8, KCNK3, KCNK9, KCNMA1, KCNMB1, KCNMB2, KCNN1, KCNN2, KCNN3, KCNQ1, KCNQ2, KCNQ3, KIT, KL, LCT, LDLR, LRP1, LTB4R, LTC4S, M6PR, MC3R, MCHR1, MERTK, MGAM, MLNR, MMP14, MMP16, MMP24, MPL, MR1, MS4A1, MST1R, MTNR1A, MUC1, NALCN, NCSTN, NLGN1, NOTCH2, NPR3, NPSR1, NPY1R, NPY2R, NRG3, NRP1, NRP2, NTRK1, NTSR2, OPRD1, OPRK1, OPRL1, OPRM1, OR52E2, OR52J3, OXTR, P2RY1, PAM, PANX1, PDE3A, PDE3B, PDGFRA, PDGFRB, PRLR, PROCR, PSEN2, PTAFR, PTCH1, PTDSS1, PTGDR, PTGIR, PTH1R, PTH2R, PTPN1, PTPRE, PTPRS, RAMP3, RHD, RHO, ROS1, RYR1, RYR2, S1PR1, SCARB1, SCN10A, SCN11A, SCN1A, SCN1B, SCN2A, SCN2B, SCN3A, SCN3B, SCN4A, SCN4B, SCN5A, SCN9A, SCNN1A, SCNN1B, SCNN1G, SCTR, SELP, SIGLEC1, SIGMAR1, SLC12A1, SLC12A3, SLC12A4, SLC12A5, SLC12A7, SLC13A1, SLC13A2, SLC13A3, SLC14A2, SLC16A1, SLC16A2, SLC16A5, SLC16A6, SLC16A7, SLC16A8, SLC19A2, SLC1A3, SLC1A7, SLC22A1, SLC22A11, SLC22A16, SLC22A2, SLC22A3, SLC22A6, SLC22A7, SLC23A1, SLC23A2, SLC28A1, SLC28A3, SLC30A8, SLC36A1, SLC38A3, SLC39A14, SLC3A1, SLC47A2, SLC5A1, SLC5A6, SLC6A1, SLC6A2, SLC6A3, SLC6A7, SLC6A8, SLC6A9, SLC7A1, SLC7A11, SLC7A2, SLC7A3, SLC7A8, SLC7A9, SLC8A1, SLC9A1, SLCO2B1, SMO, SMPD3, SMPD4, SSTR1, SSTR5, ST14, STX4, SUCNR1, SV2A, TACR1, TACR2, TAOK2, TAS1R2, TGFBR1, TGFBR2, THBD, TLR3, TLR8, TNFSF11, TNFSF13B, TPO, TRPA1, TRPM7, TRPV3, TSHR, UGT3A1, UST, VCAM1, VIPR1

Column: oncotarget-05-9199-s001.xlsx-Table_S9-Unnamed_6
Caption: updated list of genes coding for cell surface proteins was generated for this study (**Supplementary information Table S1**)
Genes (81): ABCA13, ABCC8, ADRA1A, ANO7, AQP1, ATP9A, BAK1, CACNA1G, CACNA1S, CHRNE, CLCN6, CLEC1A, CLSTN3, CRHR2, CSMD2, DDR2, DISP2, DPY19L2, DSCAM, DYSF, F2RL1, FAM234B, FRAS1, GABRP, GPR101, GPR119, GSG1, HAS1, HCRTR1, IL17RC, IL17RE, ITPRIPL1, KCNB1, KCNT1, LRP1, MGAM, MGAT5B, MINAR1, MLNR, OLR1, OR1D5, OR2A2, OR2C3, OR2L3, OR2V2, OR4M1, OR51D1, OR52E2, OR52E4, OR52W1, OR5M3, OR7A5, OR8D4, OR8H2, PCDHB9, PKD1L1, PLB1, PROM2, RYR1, SLAMF9, SLC12A1, SLC15A1, SLC16A7, SLC22A15, SLC39A5, SLC44A2, SLC4A8, SLC60A2, SLC6A3, STARD3NL, STEAP3, SV2B, SV2C, SYNGR1, TAAR5, TMEM132D, TNFSF11, TRPM2, TSPAN9, UBIAD1, WFS1

Column: oncotarget-05-9199-s001.xlsx-Table_S10-Unnamed_4
Caption: updated list of genes coding for cell surface proteins was generated for this study (**Supplementary information Table S1**)
Genes (21): ABCA3, ABCA7, ABCC1, AXL, EPHA1, EPHA2, FGFR1, FGFR2, FGFR3, FGFRL1, LMTK2, MERTK, PLXNA1, PLXND1, SEMA4C, SEMA4D, SEMA4G, SLC23A2, SLC9A1, TYRO3, WDR81
